Paper: PMC8272231
Gene lists read by software from the paper's tables and supplementary files (Rummagene). Names were converted to human gene symbols, whatever the organism studied; row order is not kept.

Column: NIHMS1665499-supplement-1665499_Supp_Tab1-3.xlsx-Supplementary_Table_3-Supplementary_Table_3
Caption: performed quantitative mass spectrometry on the iDAPT-enriched proteome (iDAPT-MS) from K562 nuclei24 (Fig. 2a, **Supplementary Table 1**)
Genes (329): ADNP AFF1 AGO1 ARHGAP35 ARID1B ARID2 ARID3A ARNT ASH1L ATF1 ATF2 ATF3 ATF4 ATF7 BACH1 BCLAF1 BCOR BHLHE40 BMI1 BRCA1 BRD4 BRD9 CAVIN1 CBFA2T2 CBFA2T3 CBX1 CBX3 CBX5 CBX8 CC2D1A CCAR2 CDC5L CEBPB CEBPG CEBPZ CHAMP1 COPS2 CREB3 CREB3L1 CREM CSDE1 CTBP1 CTCF CTCFL CUX1 DACH1 DDX20 DEAF1 DIDO1 DNMT1 DPF2 E2F1 E2F4 E2F5 E2F6 E2F7 E2F8 E4F1 EGR1 EHMT2 ELF1 ELF4 ELK1 EMSY EP300 EP400 ESRRA ETS1 ETS2 ETV1 ETV6 EWSR1 FIP1L1 FOSL1 FOXA1 FOXJ2 FOXK2 FOXM1 FUS GABPA GABPB1 GATA1 GATA2 GATAD2A GATAD2B GMEB1 GTF2A2 GTF2B GTF2E2 GTF2F1 HCFC1 HDAC1 HDAC2 HDAC3 HDAC6 HDAC8 HDGF HES1 HINFP HLTF HMBOX1 HNRNPH1 HNRNPK HNRNPL HNRNPLL HNRNPUL1 ID3 IKZF1 ILF3 ILK IRF1 IRF2 IRF9 JUN JUNB JUND KAT8 KDM1A KDM4B KDM5B KHSRP KLF1 KLF13 KLF16 L3MBTL2 LARP7 LEF1 MAFF MAFG MAFK MAX MBD2 MCM2 MCM3 MCM5 MCM7 MEF2A MEF2D MEIS2 MGA MIER1 MITF MLLT1 MNT MTA1 MTA2 MTA3 MXI1 MYBL2 MYC MYNN NBN NCOA1 NCOA2 NCOA4 NCOA6 NCOR1 NEUROD1 NFATC3 NFE2 NFE2L1 NFIC NFRKB NFXL1 NFYA NFYB NKRF NONO NR0B1 NR2C1 NR2C2 NR2F1 NR2F2 NR2F6 NR3C1 NR4A1 NRF1 NUFIP1 PBX2 PCBP1 PCBP2 PHB2 PHF20 PHF21A PHF8 PKNOX1 PML POLR2A POLR2B POLR2G POLR2H POU5F1 PRDM10 PRPF4 PTBP1 PTTG1 PYGO2 RAD51 RB1 RBBP5 RBFOX2 RBM14 RBM15 RBM17 RBM22 RBM25 RBM34 RBM39 RCOR1 RELA REST RFX1 RFX5 RLF RNF2 RUNX1 SAFB SAFB2 SAP30 SETDB1 SIN3A SIN3B SIX5 SKIL SMAD1 SMAD2 SMAD5 SMARCA4 SMARCA5 SMARCB1 SMARCC2 SMARCE1 SMC3 SNIP1 SNRNP70 SOX6 SP1 SREBF1 SRSF1 SRSF3 SRSF7 SRSF9 STAT1 STAT2 STAT5A SUPT5H SUZ12 TAF1 TAF15 TAF7 TAF9B TAL1 TARDBP TBL1XR1 TBP TCF12 TCF7 TCF7L2 TEAD2 TEAD4 TFDP1 THAP1 THRA THRAP3 TOE1 TRIM24 TRIM25 TRIM28 TRIP13 TSC22D4 U2AF1 U2AF2 UBTF USF1 USF2 VEZF1 XRCC3 XRCC5 YBX1 YBX3 YY1 ZBED1 ZBTB11 ZBTB2 ZBTB33 ZBTB40 ZBTB5 ZBTB7A ZBTB8A ZC3H11A ZC3H8 ZEB2 ZFP36 ZFP91 ZFX ZHX1 ZKSCAN1 ZKSCAN8 ZMIZ1 ZMYM3 ZNF143 ZNF148 ZNF175 ZNF184 ZNF197 ZNF24 ZNF263 ZNF274 ZNF280A ZNF282 ZNF316 ZNF318 ZNF354B ZNF384 ZNF395 ZNF407 ZNF507 ZNF512 ZNF584 ZNF589 ZNF592 ZNF639 ZNF644 ZNF740 ZNF766 ZNF83 ZNF830 ZSCAN29 ZZZ3
